Paper: PMC4726092 (part 4 of 13)
Gene lists read by software from the paper's tables and supplementary files (Rummagene). Names were converted to human gene symbols, whatever the organism studied; row order is not kept.

Column: srep19429-s4.xls-tchol-go-Unnamed_77
Caption: Supplementary dataset 3
Genes (119): RAC3, SMOC2, SPN, GAS6, ARHGAP5, PLXNB1, RET, TINAG, RBSN, MYO1A, CCT8L2, CALR, KCNU1, PCDHB5, PRKAR2A, SPTBN4, ICAM1, ABCC5, CYP17A1, HRG, TRPV5, DLG4, ARHGEF17, DYRK1B, RICTOR, VAMP2, IQGAP3, SEMA3F, RASSF9, WNK2, KCND2, MEF2C, KCNMB4, STEAP2, ACVRL1, FGFBP1, EXOC7, NKX2-5, NMUR2, PLEKHA1, CCL21, ANO8, TM2D1, DVL1, KIF19, RCSD1, SNX31, VASH1, TRPV2, SNCAIP, KLHL3, LBR, KCNG2, ALS2, CNIH2, APOC2, NUP153, DPEP1, LUM, CACNA1G, HSPA1A, TPPP, CCN2, SKI, CACNB1, MBP, AQP9, KCNE2, MAPKAPK2, LPA, FYN, APOF, SPATA13, SLC18A2, SLC11A1, TRH, ADNP, ITGA10, DICER1, GREM1, RGS2, JAK2, AQP1, WFDC5, PCDH1, PPT1, ABCC8, HEXA, ADRA1D, LILRB1, ITGA6, PACSIN1, RANBP9, PAK1, PARD6B, KCNH3, PCDH8, PTK2B, SLC30A1, PDE2A, FZD3, CD80, PVR, LRP2, PRELP, TNF, ADRB2, ATP9B, TNNI1, PNOC, WT1, ITGA3, KCTD8, ALG12, DPP3, PROX1, DNM2, CHRNA1, FGD3

Column: srep19429-s4.xls-tchol-go-Unnamed_78
Caption: Supplementary dataset 3
Genes (114): CCN2, KCNC3, CLSTN3, SLC7A5, SCN7A, DLG4, RANGAP1, CLTCL1, PPT1, CLEC7A, PLCG2, IQCB1, AVPR1B, FMNL3, PEX5, DYNC1I2, ALDH1A1, RANBP2, GJB2, SFRP1, CHRNB2, POMC, RANBP3, PRKAG2, MBNL1, ADAM17, CCL11, KCNG1, WNT9B, SNCA, CACNB1, CLEC3B, RAC3, CAPZA1, JAK2, TNFRSF12A, RAPGEF2, SYT12, PRKCZ, AHI1, KCNK2, KCNAB3, CALM2, CNGA4, CRIPTO, JPH3, CEBPA, MAPK8IP1, HDLBP, FBN1, PRKAA2, DLC1, SFRP5, RASGRP4, CARTPT, ATP2A1, LAT, ARL1, DUS1L, SCN5A, TNNT3, GABRR2, TIMP2, SRF, PPP1R9B, SSH1, SHISA9, AMBP, SCN8A, UNC13D, PCDHB15, TRPV6, GLRB, SERPINA5, CAV1, SNTA1, APBA1, PKD2, DCN, WASL, SLC11A1, SLC12A5, ACTN4, DRD2, KDR, SLC24A1, IMPG2, FKBP1B, HES1, NGF, DTNBP1, NKX2-1, ADRB1, WWTR1, DNM2, ATP1A1, BCL2, SNCB, RAI1, DOCK3, CCR4, CACNA1C, MMP10, KCNIP2, PIGT, RPS6KC1, SPTBN4, ACTB, TPP1, PPP1CC, CACNA1E, PCDHB4, RELL2, ARPC5

Column: srep19429-s4.xls-tchol-go-Unnamed_79
Caption: Supplementary dataset 3
Genes (115): CREB1, CRISPLD2, EVI5, NOG, PCDHB2, NPW, FGD4, BCL2L11, SNAP25, PRKCH, CNIH2, CHRNB2, KCNT2, RIMS1, APOBR, NF1, SCN3B, KCNS1, PLCG1, PSEN1, NAPA, ARF6, THBS2, HOMER1, INSC, GDF2, EDN2, SLC24A2, ARHGAP29, SEMA3A, DRD2, FKBP1B, FGD6, GNAI2, PIGM, MYO1F, TCAP, CCL5, SERPINA5, KCNE4, MET, CHRNA10, KCNJ10, HTRA2, SNX7, FBXO45, NHERF1, PAPLN, PRKD2, COL8A2, PTCH1, ATAD1, RNF10, SOS2, SMOC1, SLC22A5, CLTB, G3BP1, ZFPM2, CLIC1, EPO, MYO1H, CDC42EP2, ASPH, RYR1, TTL, ADCY4, GABRA1, RGS11, ATP1B1, MAPK8IP1, DCK, GEM, SYT17, MAP3K12, ACSL1, RERG, NCKAP1L, CACNA1G, EPHA8, APOE, CLDN17, ATOH1, MBL2, SMTN, DSG1, SOX9, HCN1, MAPK8IP2, CSF1R, CATSPERB, SERPINB2, PDGFRB, LAMB2, SIX1, ADORA1, HOXC10, CD86, USF2, BICDL1, IVD, SHC3, CAPG, DRD4, SMPD4, GJA5, NGF, P3H2, FZD3, RASGRP1, TRPM8, GGPS1, TRIP6, PTK2, P2RX6

Column: srep19429-s4.xls-tchol-go-Unnamed_80
Caption: Supplementary dataset 3
Genes (113): NIM1K, RICTOR, SORT1, TMEM38A, NR4A3, LAMB2, B2M, EMILIN1, CDKN1A, ABCC8, CHRNA10, KCNK5, NET1, HOXA1, TACR1, CDC42, ITGA3, HS1BP3, CHRNA9, CHRNB2, DSG1, FZD1, SLC6A4, ABI3BP, SCAMP5, THY1, NODAL, ULK1, P2RX6, ADAM9, PSEN2, DLX1, KLHL3, SCAP, ARHGAP32, FOLR2, PRKAR1B, ARHGEF16, ARHGEF2, DOC2A, HOXB8, RABAC1, DRGX, USF1, ACADL, KCNU1, KCNH4, SNCAIP, PPP1R1B, ADORA1, SNCA, AXIN1, APLP2, MBP, KCNA10, IGSF8, SLC3A2, NDEL1, CAMK4, BDH2, ACTN1, EPS8, FGD4, SOD3, GRM5, SIPA1L1, CCN2, JPH1, IDI2, DLG4, INS, DIAPH1, CABP4, MLPH, MAPT, MAP3K12, SCN4A, ATP2A1, TNFRSF9, SCARF1, LRP3, PREX2, ZBTB18, LRP6, ABCC3, PCDHB14, CHRM3, GAS6, LPA, TIAM2, RAB5B, AMFR, APOC2, SOAT1, EPHA10, WDR33, PKD2, KCNJ13, PLCG1, TRPV2, ABCG4, MYO6, CACNA1C, ZP3, ITGAX, NR1H3, DYNLT1, TFAP2A, STK24, IL1B, DOK2, KCNH2, PIGF

Column: srep19429-s4.xls-tchol-go-Unnamed_81
Caption: Supplementary dataset 3
Genes (110): SERPINA5, ADNP, JPH3, KCNT2, GNA15, USHBP1, APOC1, GDF2, CYBA, GRIN2C, SIK2, TP53, CACNG5, AMFR, CARTPT, FMO3, UCHL1, KCND2, ADRB1, CNBP, CSF1R, PKDCC, LIN7A, KCNQ4, CCL24, CAPZA2, SOX2, GSK3B, RALGAPB, CKAP5, PRDM4, CHST10, CTSG, DMD, SLC5A7, PRKAR1A, ACTN2, P2RY1, ACTR3, HTR2A, NET1, TP73, NPC1L1, PKD2, NUMBL, WNT9B, NDEL1, KEL, RALBP1, SLC24A2, NOS3, FOLR2, ADORA2A, PSENEN, KCNC4, SPP1, PALM, KCNK15, CACNA1B, DOCK5, LBP, ARFIP2, NF1, KIF13B, KCNJ14, SMO, CALM2, GPX1, SKI, LAMB1, NMUR1, ASPH, VIPR1, VTN, KCNV1, KCNJ11, TIRAP, ARFGEF1, MAPT, TRPA1, TIE1, NDRG1, CHRNB2, VTI1A, KATNA1, CAPZA1, STX4, CRHBP, ZP2, F2R, KCNA3, SLC3A2, SLC4A3, VDR, TAX1BP3, CLTA, CAP1, ACTG1, GIGYF2, HTR1A, EHD1, COL5A3, PKHD1, SERPINB5, GOT1, APOE, NMUR2, LPL, COL11A1, CPT2

Column: srep19429-s4.xls-tchol-go-Unnamed_82
Caption: Supplementary dataset 3
Genes (104): BCL2, CCDC80, GULP1, KATNA1, CPT1C, LCAT, NPPB, SNX4, CCL5, STRN, SLC6A4, NMU, SLC26A5, SMOC2, SLC19A3, OSR1, GRIN2C, CCK, XPNPEP1, PGLYRP2, VTN, CACNA1G, ACTN4, CHRNA3, APOC1, VEGFB, CPLX2, GRK2, NPC2, PTPRS, MYOD1, SCRIB, ACAA2, SPTBN5, CORO1A, GABRA5, NCKAP1L, NOTCH1, KCNF1, ZDHHC13, DRD3, INVS, MT3, KCNK7, CDKN1B, PSEN2, CDK5, PDZK1, ITGAX, CDC42EP4, GABRA1, IGFN1, PRKCZ, CCKBR, ALS2CL, CHRNB2, DOCK5, WNT7B, NUDT3, NMS, SOX9, SLC8A3, A2M, SLC6A17, CAV1, TRAF6, ADORA1, FERMT2, SPTBN4, KCNQ2, CLDN12, MAPT, LY6E, MPDZ, RACK1, REN, PLD2, VDR, CAPG, PLCG2, COL7A1, PTK2B, GCG, TRPV6, AGT, CDC42BPB, TACSTD2, ROBO1, SMC3, HIF1A, KCNJ9, ATG7, FGFRL1, PCDHB12, AFTPH, DRD4, RANBP10, SYK, APOE, ARHGAP29, NGF, CACNA1C, KCNA5, FASTK

Column: srep19429-s4.xls-tchol-go-Unnamed_83
Caption: Supplementary dataset 3
Genes (105): WNT5A, PLOD3, CASQ1, CHRNA9, SPRY1, DIAPH3, MIB1, RAB3A, HTR2A, VAV2, ITGAV, HCN3, ENTPD2, DRD1, ZP3, TNF, NF1, CHRNB4, RASGEF1A, SYNE4, BCL11A, COL3A1, CPA2, NCS1, AKAP6, CHRM2, CYP7B1, CNGA4, F2R, SLC43A2, RASA3, ABCC9, TYRO3, COL5A2, EXOC8, CDC42BPG, FZD6, PLCG2, MINK1, SCN1A, HTRA2, BCR, DGAT2, GBA3, SCYL2, GM2A, LTF, GAL, PLA2G5, HACD3, LRP6, TRPM4, TRPV2, DRD5, TBX5, KIF26A, MYO1F, PDGFRB, RYR1, LRP1, KCNC1, STAB1, WNK1, KCNS3, CRIPT, KATNA1, CALHM1, PNPT1, APOE, ROCK1, HRG, SLC8A2, BCAR3, RAMP2, ADAM2, SPINK9, MT3, RSPO3, DLX2, RAB35, KCNH4, WASL, PPP2R5B, ISLR2, CHRNB2, CCN2, WNK2, HSD17B7, BARHL2, SLC17A6, APOH, CAPZA2, TTYH2, TRAF6, FGFR1, PKN2, DCN, LAMC2, CALCA, TFAP2A, CD36, THY1, CCL11, SCN2A, HRH1

Column: srep19429-s4.xls-tchol-go-Unnamed_84
Caption: Supplementary dataset 3
Genes (104): PPP1CB, DAP, LRP6, SCUBE1, TNFAIP1, TH, SNTA1, ITGA7, SYNGAP1, MDK, MYO15A, MARCO, RHOC, PCOLCE, HOMER1, JMJD6, KCNA7, SMO, CPA4, SERPINE1, GRIK1, KCNA4, FYN, SNX17, PTPA, C1QTNF3, KCNC4, RASGRP4, CACNA1E, SIPA1, FOXA2, CHRND, SCN4B, CSTB, SERTAD2, HMGCS1, ARHGEF37, SLC34A2, KCNJ10, SLN, CAMK1D, PSEN1, TBC1D10A, CAMK2A, NLGN2, ARHGEF18, CAP1, CNGA3, AP1G2, APOF, SEMA3F, PCDHGA1, BTG2, MAP1B, ADRB2, SVBP, ITGAV, NUP153, CLEC3B, NR2F1, PTPRF, SEMA4F, MCU, AGRP, EPHA1, RAMP2, HABP2, SYNGR1, MYH6, BCL11B, TLN2, NCS1, PIGP, ABHD5, RYR1, CLN8, SLC6A4, NF1, SHISA9, UCN, DVL1, SEMA7A, ADORA2A, PRKAR2A, GJA4, GNA12, FGF9, GM2A, SNCA, FKBP1B, ITIH4, TRPV4, PFN2, EXOC8, AVIL, KCNS2, WEE1, OBSCN, FLT3, TRPV5, ACTR3, RGL3, SCN4A, TNNI3

Column: srep19429-s4.xls-tchol-go-Unnamed_85
Caption: Supplementary dataset 3
Genes (107): RAMP1, BAIAP2, CLN8, RYR1, LMNA, SPHK2, ADAM17, ADRA2A, EPS15, LATS1, MAG, ACTN4, EXOC8, SNAP25, PACSIN2, EPHA4, NEUROD2, NSF, GRM5, CHRND, KCNH2, PI4KB, TNFSF11, SERPINB12, FXYD4, CCL4, LIPG, FASN, ICAM1, CNGB1, GJA5, AVPR1B, GALP, CDK5, EPO, PIGW, CDC42BPB, FGFR1, CPT1B, GATA3, SFTPD, PRKAA1, FCHO2, EGR1, ECT2, RANBP3, OSR1, PPP2CA, RGL3, RSPO1, FASLG, ATP9B, ANO9, GRIA2, PTK2B, TSC2, TRIM27, MYH9, ADRA1B, GREM1, CNIH2, ADIPOQ, CST3, GFI1, SLC24A2, CUL5, OSBPL1A, GABRB3, CACNA1B, GNAI3, FGD2, MYO1C, TRPV4, ACTB, TRPC1, SPTBN5, TYRP1, HPN, NRP2, RASA3, IPO8, SNX9, CEBPA, ANKRD23, LRRC7, CACNB1, SCN9A, PRKAR2A, PTCH1, TBC1D30, C1QTNF7, MIPEP, FEZF2, FKBP1B, DVL1, CDK1, ASCL1, ARHGAP35, NHERF1, CYBA, AVPR1A, CDH15, DLGAP3, SLC12A5, ERBB3, AMHR2, MYO15B

Column: srep19429-s4.xls-tchol-go-Unnamed_86
Caption: Supplementary dataset 3
Genes (106): RAMP2, GPNMB, PPP3CB, REV1, PDLIM5, TCHP, MARK1, ARHGEF19, TH, CGRRF1, LAMC1, TSC2, CHRNA4, SCN8A, RACK1, ENPP2, KCNG4, FGD3, LPA, CHRNG, HNF1A, PTK2, TPCN2, SLC18A2, GGPS1, BIN1, TRPV4, PEX13, CACNB1, PRKCH, KCNE2, HOMER3, AVPR1B, ADNP, MINK1, LOX, NBL1, STON1, SLN, GAS6, HIF1A, LINGO1, KIF9, NTRK1, PCDHGA3, PIP5K1C, ACSL5, SHC3, ARHGEF4, CD27, IQGAP3, MNX1, TUBB2B, SLCO1A2, PRKAA2, TAPBP, KCNMB4, TSC1, SPRY1, PTH2, AGT, TNNI3, OGDH, KNG1, SCN1B, TRPM8, ARHGEF11, THY1, AP1M2, ACTR3C, BAIAP2L1, CDH24, PKDREJ, HSPG2, PSEN2, SLC39A10, KCNQ2, KPTN, MASTL, CHN1, DRD2, SPINK1, ADAMTS7, PIGH, CNKSR1, FZD9, ITGAV, C1QTNF2, FGFR1, RASAL3, CUL5, LRP1, ATG7, CNTNAP1, PMCH, GAD1, PKD2, CACNA1C, SCRIB, PRKCZ, SCN7A, SIN3B, TBC1D23, ATP1A2, HOXD10, CALCA

Column: srep19429-s4.xls-tchol-go-Unnamed_87
Caption: Supplementary dataset 3
Genes (102): UQCRQ, TANC1, CLCN1, SSH2, FLOT2, CHRNB2, SCAP, KIF25, PFN2, HTR2A, PARK7, SLC39A10, KCNIP2, ILK, APOH, SCN2A, BCR, JPH1, SNX9, CD33, SNCA, FKBP4, ARAP1, ARRB2, WNT10B, ANXA2, CHRNA9, KPTN, ADNP, SOAT2, ASCL1, DRD1, TWF2, SLC6A1, JMJD6, PIGO, UTS2R, NGF, GNS, NECTIN3, SERPINB10, CD3E, WWTR1, SLC8A2, DRD2, DIAPH1, WNT5A, CACNB3, SERPINA5, FZD7, AKR1D1, CTNNB1, PMPCA, GABRG2, RYK, PRKCD, DST, GLI2, TBC1D2B, DIS3, NLGN2, IZUMO1R, JPH3, DPEP1, TCF7L2, TPCN2, BIRC5, CDKN1A, MST1R, ATP2C2, FHL2, SCN4B, PENK, SYT11, MET, CAPZA1, HAMP, CALM2, KCND2, DAB2IP, KCNK2, PRKCI, ITPKC, ARHGEF40, HSPA2, NUDT5, EFEMP2, CELSR3, SLC13A5, ANGPT1, SFTPA1, CHRNB3, NKX6-2, SCN1A, MEF2C, CROT, CTNS, CDC42EP2, MBL2, CACNG5, ACSL1, TMEM38B

Column: srep19429-s4.xls-tchol-go-Unnamed_88
Caption: Supplementary dataset 3
Genes (99): DEDD, KCNG1, BSPRY, NGF, ARHGAP5, GHR, ECT2, KSR1, CRH, SNCG, DLG4, PNLIP, BIN1, B4GALT1, TBCE, KCNS1, PYGO2, PEX13, KIF2B, SDC4, APC, GRIA2, RAB3A, KCNJ11, FNBP1L, TSSK4, SOAT1, TNF, IL2RB, CCL24, CORO1A, JPH1, TAC3, MPO, TCF7L2, MAPT, BAIAP2, CCT8L2, APOC1, AP2S1, CALM2, ADRA2A, C1QTNF5, HEY1, ERC1, BICD2, JPH3, NPPB, SGIP1, ARHGEF5, CNTNAP1, MEF2C, GNA13, SCIN, ITGB5, FKBP4, TBC1D7, MARVELD3, FABP1, P2RX1, ACHE, TWF2, OSGEP, SCN3B, STX4, SCN4B, ACER1, ITGAV, NOS3, ITIH3, SQLE, ACTA1, NEUROD6, HCN1, ADRB1, PSEN1, SNX22, DAG1, CACNA2D2, MYO5B, COL4A4, FBXO45, WNK2, RAB5B, CHRNA6, ITGA3, PIGV, SUSD2, ENPP1, RASA2, AKAP5, AQP1, OSGIN1, FGF18, CCN2, CATSPER4, CPLX2, KCNK16, EGR1

Column: srep19429-s4.xls-tchol-go-Unnamed_89
Caption: Supplementary dataset 3
Genes (94): ADCY3, CAV1, ABHD6, ALDH9A1, SLC11A1, TFAP2C, RSPO1, SHISA9, SYNGAP1, SLC39A14, DRD3, KCNJ14, PEBP1, HAND1, NDRG3, BSPRY, PRKACB, GABRP, NCKAP1L, MYO5B, SLC22A3, GLI2, KCNK17, TWIST1, COL9A2, ADAMDEC1, TWF2, ARPC3, SCP2, SERPINE1, CHRNB2, AGT, SYTL1, SCIN, PCDH8, LIN7A, PGAP3, ARHGEF17, BAIAP2L1, CAMK2N1, AVPR1A, DRD2, ARL2, PKD2, PLCG1, CACNA1E, KIF15, VEGFB, NPNT, CX3CR1, TRPV5, TMEM38A, CACNB3, DRD4, LBP, ECT2, KCNJ18, ADAMTS1, TRPC1, COL6A1, LAMC2, AKR1B10, MTMR2, SEMA3A, NF2, FKBP1B, PTK6, PLEKHG4, TP53, SPG21, TPM2, TBC1D15, LRRTM1, LAMB2, RANBP10, ATP1A2, SLC4A7, APOE, GHRL, CD4, SCN9A, STMN1, CXCL12, THY1, HERC2, CELSR3, CCL19, MMP13, NR0B2, MYL3, PTK2, SYT5, CCN2, CACNA1H

Column: srep19429-s4.xls-tchol-go-Unnamed_90
Caption: Supplementary dataset 3
Genes (94): SLC18A3, PLA2G5, CATSPER2, CACNA1B, CCN2, TRPV2, WNT9B, GABRG1, RIPK1, BCL6, MT3, MAFG, SLC24A2, KIF2C, RPH3AL, BIN1, KCNF1, CD274, ZP3, CDK5, LRRTM1, MAPK8IP2, VDAC2, COL9A3, PKD1, SNX3, TNC, MEN1, TYMS, LYN, SLC44A1, ADAM8, ARHGEF25, ASPH, SLC6A4, DBNL, PAX6, FERMT2, FOXK2, SRI, DIAPH3, RALBP1, PRKCD, NRP2, GATA2, PIK3CB, VAMP2, LCAT, GNAQ, PPARG, MBP, SLC24A1, TGFB2, SPINT1, COL6A2, KCNH2, LIPG, PIGS, EPO, ACAA2, IDI1, CASQ1, CDK2, SNCAIP, ROCK1, MYO9B, SLC8A3, SKI, HMGCS2, KCNJ4, KCNQ4, M6PR, NHERF1, FGD4, HBB, AGL, NR3C1, MYH7B, HTR1B, ARHGEF26, ILK, TBC1D20, EGR1, TRADD, ERRFI1, CACNB1, KCNV1, LHX2, APC, DRD3, GNAO1, KCNJ14, GLI2, MYO5B

Column: srep19429-s4.xls-tchol-go-Unnamed_91
Caption: Supplementary dataset 3
Genes (93): GAB2, HMGCS1, TRPC1, ASPH, SPDL1, GABRP, APOL5, TRPM4, F11R, RYK, PDLIM5, KCNG1, GAS6, HMGCS2, KCNK7, FOLR3, LEF1, SPINK14, VDR, KCNC1, HOXD10, SFRP1, NCS1, KCNA2, SRR, RSPO3, SCN1B, KCND2, SRF, PYGO2, CANX, SYNGR1, RASA3, CYP7B1, SNX17, SCN8A, KLK8, APOC2, SLC17A7, SOS2, SERGEF, PSEN2, HNRNPK, RNPEP, CORO1A, ESR2, HYAL1, CXCL12, C10orf90, FCER1A, C1QL2, GNAI3, ADAM18, CLSTN3, DRD1, STRN, ITGB5, NR1H2, LAMC2, COL4A3, CCL11, ARHGEF1, PKD2, SRPK1, PLA2G5, CUL3, FCN1, RGL2, SLC24A1, CACNG1, MTMR2, KY, NKX2-5, EDNRB, SMAD7, SCIN, ERBB3, MYH7, TNFAIP1, AGRP, KCNN2, PCDHB7, GOPC, RBSN, ECM2, CAMK2A, KCNG4, ITGAV, DECR1, KCNJ9, ARHGEF2, ARHGEF16, ADORA2A

Column: srep19429-s4.xls-tchol-go-Unnamed_92
Caption: Supplementary dataset 3
Genes (94): LAMA3, PACSIN3, CTLA4, PRKAR2B, HOMER1, GABRA4, MMP13, ZDHHC1, SLC39A6, GABRA1, ARPC3, ARRB2, ARHGEF39, FOXJ1, CACNB1, MINK1, RIT2, ALDH9A1, KCNJ8, STARD3, ACTN4, PRKAA1, ARHGAP27, SPNS3, AP1M1, DENND1B, ATXN2, UCN, ATP2A1, SIPA1, SCN11A, KCNS3, NMUR1, ARHGEF37, TPCN2, LRP6, KCNJ14, GOPC, RHOC, GTPBP4, SLC32A1, EMX1, MYO15A, PRKCZ, DAPP1, BICD1, NDFIP2, IPO8, MTG2, ADAMTS18, CENPE, SPHK1, KCNA4, NUMA1, FBLN7, PTK2B, CHRNB3, GM2A, PDE1B, RPGRIP1L, MYL2, DAB2IP, ANKRD2, KCNS2, IPO5, HABP2, TET2, CLIC5, CTNND1, UBB, HTR2A, CACNG1, SKIL, SYNGAP1, SERPINA4, CALCRL, CXCL10, TTYH3, TPCN1, ANO7, SMAD7, FKBP1B, EPS8, CCL19, NHERF1, CTNNAL1, CXCL12, DNAJA3, GSS, FMNL3, COMP, CDH3, MTMR2, ASPH

Column: srep19429-s4.xls-tchol-go-Unnamed_93
Caption: Supplementary dataset 3
Genes (92): LIMK1, DAB2IP, SGIP1, COLEC10, EPS8, CACNA1G, NIPBL, ACTR3, GPR65, JPH4, UBR1, SOX17, HMGCS2, BARHL2, PGAM2, CCL21, ROCK1, GET3, CTNNB1, ARHGAP35, DRD1, NECTIN1, NDNF, PSMD14, PDLIM7, BBS4, KCNH3, BICDL1, PSEN1, DLG4, MAP3K11, OSBPL1A, NDEL1, DRD2, RASGEF1B, IQGAP3, FOXJ1, KCNJ10, AIF1, FXYD3, JPH3, CPLX2, ITIH1, ARHGEF4, GBA2, FREM1, HNF1A, SLC6A12, MAPK12, ADRB1, EXOC6, CACNG8, CDK5, P2RX4, CAMK1D, ARHGAP27, POU3F3, GNAO1, COLQ, CEL, RGS9, TRPV6, LGI4, GAD2, ACE, LRRTM2, KCNF1, RXRG, NRP2, TH, SNAP25, SNCA, RAB3A, GAS6, NCKAP1L, CACNA2D4, NMUR1, ATP2A1, GPAA1, MYH7, BTLA, MINK1, ARHGEF2, MPPE1, MYL6B, CLN8, BBS2, CALM2, PKD2, HPN, LRP1, ADORA1

Column: srep19429-s4.xls-tchol-go-Unnamed_94
Caption: Supplementary dataset 3
Genes (91): TRPV6, ARRB1, BAD, NF2, SREBF1, SYN2, NOTCH1, TRPC1, NLGN2, CORO1A, CD63, SOX11, CACNA1E, INA, PKM, CNDP2, SERPINH1, CLVS2, C6orf15, COL4A3, C1QL4, JPH3, APOBEC1, SLC20A2, DRD2, TRPA1, CACNB3, SPINK7, NPY2R, TBX18, ARHGEF16, CHRNB2, KCNK18, LRPAP1, MEF2C, SCN2A, CCNB1, GPNMB, ANXA2, MAPK13, NMUR1, ECT2, TRMT1L, MYF5, PECAM1, ACSL5, CDH17, GRIA2, SLC27A2, SRGAP2, TXK, HIF1A, KCNN4, F2R, CACNG8, DMTN, AKAP1, KCNC1, CNTF, ALS2CL, OSBPL3, TBC1D19, SLC8A3, NEUROD1, EEF2K, GNPAT, ARFGEF2, FOLR3, MELK, MYH3, GCH1, TICAM1, CLTC, SNCA, AKR1D1, LBP, HYAL1, SLC38A3, HABP4, CCL24, DPYSL2, CSPG5, TNNI1, DRD4, FXYD4, TMEM38B, TLR4, HTR2B, CLDN20, THY1, EPHA4

Column: srep19429-s4.xls-tchol-go-Unnamed_95
Caption: Supplementary dataset 3
Genes (93): SNAI2, ATP12A, PIGU, SLC13A1, KCNC3, SORT1, CLCN6, SQLE, MICU1, GLRA1, BICD2, VGF, CPT2, ADA2, HADHA, C1QTNF6, TRPV6, COL10A1, RYR1, MEF2C, MPDZ, SKI, AP2M1, PCDHGA10, ZP3, ACTN1, UTRN, DDAH2, TET2, TRAF5, PIGK, TBC1D28, ARHGEF16, CATSPER4, ADRA1B, MAG, CGN, CNP, CXCL12, GREM1, LEF1, APOH, PCOLCE2, ARHGEF1, SREBF2, RAPGEF6, CFAP221, ABI2, HOMER1, APOC1, LGMN, SFRP1, RALGDS, ABHD6, GNS, TSPO, WNK3, ADRA2A, CYP11A1, KCNE2, NDRG1, KCNS2, ASPH, SOD1, SOAT2, MMP2, ABCB5, HTR2B, DOC2A, NR3C1, RTN4R, MAPK8IP2, BCL11A, GRIN3B, KCNK16, ARHGEF26, SLCO2A1, DRD2, FOLH1, NR1H2, ICAM1, CD83, PPM1F, JADE1, NET1, SIPA1L1, CLTC, SHARPIN, CLINT1, SOX11, SLC6A4, ITGAV, S100P

Column: srep19429-s4.xls-tchol-go-Unnamed_96
Caption: Supplementary dataset 3
Genes (89): TWF2, PARK7, PLCG2, DPM3, KCNMB4, PLXNB2, SLN, PMP22, GNAO1, MCHR1, TACR1, SLCO1B1, SLC25A17, SPN, GABRB2, DES, TIPRL, KIFC3, LIPH, PSD, ATP2C2, CHRM2, ADORA2A, NEBL, CAV1, ACTN4, DENND1B, LEF1, CDC42EP4, SLC11A2, FGFR4, STON2, CDKN1B, CYP11A1, MYO9B, RGS14, SYTL1, HTR1B, PRKCI, MARK1, SEMA3F, NR0B2, P4HA3, GRM6, PNLIP, TGFB2, TNNT3, HDAC2, GABRG1, KCNK17, NDNF, KCNC4, CRH, KCNIP2, IQGAP3, RHOBTB3, RYR1, GPR65, ITGAV, OTOL1, DYNC2LI1, CHRNB1, ACTN2, JPH3, SFRP1, OPHN1, KCNA2, KCNG2, ADIPOQ, CXCL9, UBB, GNAI3, RPGRIP1L, ASIP, CD3D, EPHX2, NPPA, CCN2, SCN1B, NKX2-5, METAP1, DOK7, NIPBL, LZTS1, HTR1A, SMAD7, CDC42EP2, IGFBP5, SLC8A2

Column: srep19429-s4.xls-tchol-go-Unnamed_97
Caption: Supplementary dataset 3
Genes (86): ADGRE2, GNAI2, PSEN1, ROCK1, SNX20, HSD11B1, PTK2B, KCNS1, RGL1, KIF11, HOMER1, LRRC7, OMG, FXR1, AHSG, HOXD9, KCNH2, NCS1, STX1B, CALHM1, EGR1, GAS6, PRKCZ, ACVR1B, RAMP1, KCNK2, CXCL12, NID1, DRD1, SYNGAP1, SLN, PINK1, CD47, CD9, RYR1, ACTN4, RALBP1, RPGRIP1L, BEST3, PIN1, DHCR7, SEMA4C, TPCN2, SLC46A1, HSPG2, THNSL2, EDNRA, HLA-C, CHRM4, SNAP25, TLR4, SCP2, LAMC2, SPTBN2, TGFB2, RAB35, ELMOD2, F11, TCF7L2, WDR44, PLXNB2, DMTN, ARHGEF11, BAK1, MYO9B, TRHDE, SCYL2, MAPK14, IDI1, AQP4, DBNL, P2RX4, CACNG1, LPL, SCN7A, C1QTNF9B, TACR1, RASA2, ANXA1, NTF4, SLC39A2, MYL6, PECAM1, AQP1, MTDH, KCNJ4

Column: srep19429-s4.xls-tchol-go-Unnamed_98
Caption: Supplementary dataset 3
Genes (84): CNTNAP1, PDLIM5, WNT1, CAV1, TBC1D15, WNT7A, FGFR4, SCN3B, FKBP1B, SPTBN5, FGFBP1, TRIM54, DIXDC1, MLC1, PPM1F, TIRAP, STAT5A, ITGA5, IL4, SNTB1, AGT, AIF1, LIN7C, CACNA1E, MINK1, PPA2, APOLD1, DIABLO, HTR5A, CACNG5, SH3PXD2A, ARHGEF2, TNNI1, NUP153, CLDN1, PLA2G5, SOX11, SLC18A2, DLG4, MIB1, TPGS1, JPH4, SCN8A, RAMP3, JPH1, DRD2, SNCA, RAP1A, NKX2-1, PCDHGA6, GNPAT, FICD, NPHS2, SLC30A1, SYNGR1, FGFR1, ATP1B3, MON2, ADAM33, CD63, KCNA2, GPR65, SRD5A3, GLRA1, HLA-F, CAMK1D, CNIH2, PRPH, ITGA9, ALCAM, EGR1, ADIPOQ, KCNJ13, S1PR4, SNX17, PPP2R1A, RHOA, RAMP1, LPL, KIF18A, CLCNKA, MPZ, ATP2B1, SLC6A6

Column: srep19429-s4.xls-tchol-go-Unnamed_99
Caption: Supplementary dataset 3
Genes (78): SORT1, STARD3, LEF1, KCNE2, KCNQ4, IMPG2, ATAD1, HYAL2, MEF2C, CAV2, MCU, TACR1, TNC, GABRA4, MERTK, ENDOV, TRPC1, VPS4A, HCN1, CLCN1, HBEGF, SLC7A6, VNN1, CHRNB1, SLC26A5, PDE1A, RACK1, AGT, TM7SF2, TAMALIN, CA4, SYNGAP1, KCNJ9, CHRNA1, ECM2, SCN3B, CPT1B, HACL1, HCN4, CTSH, NTRK1, CACNG8, TLN1, PPARG, GHRH, SCN11A, OBSCN, SHC2, PTK7, CACNB3, ADORA2A, EPHA4, SFRP1, DRD1, LEMD2, KLC3, LRRC10, NOG, ZDHHC13, DRD2, CACNA2D2, HDAC7, IER3, GABRR2, DPEP1, CHRM4, MAS1, GDI2, DNM2, SOX2, ITGA6, FCHO2, NLGN2, TACSTD2, KCNA3, BNIP3, SCRIB, DRD3

Column: srep19429-s4.xls-tchol-go-Unnamed_100
Caption: Supplementary dataset 3
Genes (84): CAV1, BCL6, KCNE3, CHRNB3, IFT88, NIPBL, RPGRIP1L, ASPH, PDE2A, LZTS1, GLRB, NUAK2, CACNA1E, TH, THY1, SLC12A7, WNK3, BTG2, TBC1D2, ARHGEF16, RAB4A, MUL1, CHRNA1, HEXA, ABHD6, KCNA5, SPTBN2, MAPK8IP2, CACNG5, ITGAV, ACTN2, CNST, PFN2, FKBP1B, KCNIP2, SPOCK2, KCNJ10, RYR1, SENP1, MYO6, SRI, RANBP3, IPO5, ADRA2A, TGFB2, FBLN7, GOPC, OBSL1, DLG4, GGT5, CLN6, RAB3A, GIPC1, CDH6, FGFRL1, TMEM38A, ELANE, SMAD4, ADAMTS15, MCF2L2, ERRFI1, BAG4, NLGN2, KIF14, CTSH, SLC46A1, KCNA10, RASA3, NMUR2, COL2A1, SLC8A2, PHAF1, CAPZB, CEL, APOL5, SNX25, ZDHHC13, RAP2B, MYO9B, PTGS1, HCN4, SULF2, CDC42EP5, SGPL1

Column: srep19429-s4.xls-tchol-go-Unnamed_101
Caption: Supplementary dataset 3
Genes (80): NPHS2, DHH, MYH14, ITM2C, NKX2-5, KCNJ10, IL12B, DRD3, MAP3K11, LYVE1, CSPG5, KCNJ8, BBS5, KCNS1, TBC1D17, PRKCH, SLC24A5, SREBF1, PLN, TWIST1, FGF4, ARL1, KCNV1, KIT, SIK1, TINAGL1, KCND2, ADRA2B, RGS2, ALOX15B, AFDN, RAMP1, YWHAZ, PRKAR2B, CACNA1E, DIXDC1, HTR1B, LILRB1, SLC8A2, SV2A, DST, RAB3A, MT3, CHRNB2, FDPS, CORO1A, CLN3, ATG7, FOXJ1, MT2A, ACTR3B, KCNS3, SPNS3, REM1, EMID1, BEST2, GJA4, PKN1, STRN, CASP8AP2, PKD1, TPCN2, EZR, DRD2, SIRT1, GABRB2, HLA-E, TRPV2, PINK1, RCBTB2, RHOD, ADAM20, LEF1, AGT, SHMT2, CRHBP, ATP6V0D1, UTRN, CACNA1H, MB

Column: srep19429-s4.xls-tchol-go-Unnamed_102
Caption: Supplementary dataset 3
Genes (79): MMP27, KIFC3, APOL3, AGT, FLII, KCNMB4, RYR1, SLC18A3, TRPV5, CACNG1, ARHGAP33, DRD2, SLC8A3, TCF7L2, MYH3, ZFYVE26, ARRB1, FIG4, TACSTD2, ERMN, ADRB1, DYRK2, HDGF, FOXF1, NCKAP1L, MAPK8IP2, FBXO45, RIPK1, GRIK5, SCGB3A1, KIF13B, CYTH2, PLN, SEMA4D, GGA3, COLQ, NDRG1, SLC30A1, LIMS1, PPFIA3, VGF, SEMA4C, DRD1, HAS2, CD47, VANGL2, TRPV4, PKD2, DIAPH1, ATP4B, FBLN1, CSF1, EPHA4, TRPM8, AVPR1A, WT1, PCTP, ARHGEF10L, HADH, LYN, ATP5IF1, PIN1, CAMSAP3, ATXN2, SLC8A2, HCN2, SLC17A3, THBS2, CTSH, PPARG, CACNB3, KCNG2, NF1, CORO1A, CLIC5, SREBF2, SMPD2, ADCY4, IL1B

Column: srep19429-s4.xls-tchol-go-Unnamed_103
Caption: Supplementary dataset 3
Genes (80): CHRNA1, SYNGR1, HYAL2, SULF2, BMP4, GRB7, CPA1, ACTN1, SLC30A3, LIN7A, LAMC2, NECTIN4, SMARCA4, SLC25A13, STK24, CHRNE, RYR1, STX4, TFAP2B, GLRB, LGALS1, ADRA1B, VILL, RANBP1, CASP2, PICK1, ADRB1, USP46, FABP4, SOD3, OSBPL3, SLC8A2, SLC30A1, APOM, CYP11A1, IFT88, FCER1A, ALS2CL, KIF4B, ARHGAP9, ULK1, TRPV5, DLG4, FOXA2, RABIF, TH, PTPN1, DRD2, DIAPH1, P2RX6, VASP, PKD1, KCNA3, VCAM1, KCNC4, OBSCN, SDC4, P2RX1, CAPZB, KCNK2, LIPE, SNTB1, CATSPERG, FZD4, CLIC1, IDH3B, VGLL2, RAP2B, APOC2, SCN1B, HSPD1, KCNQ4, SEC61A2, KCNH6, SLC5A5, KCNK7, ADIPOQ, ARHGAP27, MYO6, C6orf15

Column: srep19429-s4.xls-tchol-go-Unnamed_104
Caption: Supplementary dataset 3
Genes (76): LAMA4, PCOLCE2, INPP5E, PARD6A, NPNT, PIK3C2B, GLRA1, MYO6, CYP4F2, DNM2, GAL3ST1, RANBP10, GPR55, RIPK1, ACTR3B, ABI2, ARHGEF10L, PXDC1, ITGA5, UMOD, ADRA2B, SSH3, GLI1, KCNJ9, SIPA1L1, TBC1D24, PTPRC, CAMK2A, TPCN2, RAPGEF6, CACNA1H, LRFN1, MSX1, GSK3B, TRPV5, CACNA1G, NOD2, HADHB, WRN, GABRG1, NR2E1, SLC38A9, SYNGAP1, ADAMTSL4, MAPK8IP1, SLCO2A1, EGR1, OSBPL8, PDZK1, PLEKHA7, SLC30A5, TRPV2, CATSPERD, ARHGAP29, CCL4, ING1, MYL3, LZTS1, CHRNA2, DHCR7, DRD2, TOMM40, GRIN2C, SYNJ2BP, CACNA1E, KCNH3, KCNA4, VTN, PRKAR1A, SCN7A, SLC6A1, CD63, CHRNA1, DVL1, PKD1, NCKAP1L

Column: srep19429-s4.xls-tchol-go-Unnamed_105
Caption: Supplementary dataset 3
Genes (78): OBSCN, SKIL, ARHGEF10L, EAF2, PARK7, SEMA4C, CDC42EP2, DLG4, KCNJ11, MYLK2, GABRA6, DRD4, SLC25A17, CAMK2A, JPH3, PARD6B, FGFR4, COLEC12, CATSPER2, REN, NF1, SCN3B, RHOBTB3, HAS2, ENG, CXCL12, INPPL1, GPR65, MMP9, ARHGEF18, CBLL1, SCIN, LIMK1, CHRNA9, GRIN2C, TAF7, BHLHA15, EPB41L5, METTL8, HRC, TRPV2, KIF5C, APOC1, FKBP1B, RAB3A, KCNN4, ERN1, GJA1, HPN, CCL5, ENO1, DIAPH3, GSK3B, ERBB3, KCNH4, IGFBP3, OSBPL7, CTSB, HTR2B, PLD2, JPH4, KCNV1, CALCRL, IL4, KCNS3, PSEN1, AGT, MAP3K12, GLRA1, DRD2, RGL2, APOE, MDM2, HHIP, MYOM1, SNCG, SLN, PTK6

Column: srep19429-s4.xls-tchol-go-Unnamed_106
Caption: Supplementary dataset 3
Genes (76): ACTN2, RPL29, CHRNA10, DRD3, GAS6, MYO3A, GABRG2, ANXA1, SLC4A2, TACR1, BBS2, MYL2, CXADR, MCF2L2, SCN9A, CACNG1, ADORA2A, CACNG8, SLC27A1, CHRNB3, KCNC3, KCNC4, CACNG5, CALCRL, IFNLR1, HCK, EHHADH, WDR44, ATP4A, EPHA2, FGFR1, TBX5, ENO4, KIF3B, CX3CL1, CSPG5, TIAM2, SFTPD, PPP1R9B, PKD2, SYT3, LRSAM1, SIK1, KLHL41, SLC36A1, GAS2L1, SOX8, SYNGAP1, CACNB3, PPM1A, DIXDC1, ADGRE2, LAYN, GYPA, ATP1A2, CD38, GJB2, F2RL3, AFG3L2, TRH, JPH3, FOXF1, CBS, TBC1D3G, CLCN1, VILL, TM7SF2, RASSF1, ADAM7, STRN, DRD1, NUMBL, TNFAIP1, TSC1, HLA-A, MMP9

Column: srep19429-s4.xls-tchol-go-Unnamed_107
Caption: Supplementary dataset 3
Genes (81): CLVS2, ADIPOQ, F2RL1, STRN, RTKN, RAP1A, PKDCC, MAN2B1, WNK3, PARD6A, HPGDS, CACNG5, CLN6, ADRB1, ATP1A2, LIN7B, FGD2, APBB1, ITGA5, GRIN2C, GCLC, KCNA4, OPRPN, ITGB4, DYNC1H1, PFN2, CYP4A11, ABRA, TECPR1, SSH3, SEMA4D, APOLD1, GIMAP5, KCNA10, CAMK2A, SEC61G, TPCN1, LRRTM2, COL4A3, NEFL, GFRA3, LMX1A, KCNJ10, GIP, MAP1B, MYSM1, CHRND, CCR5, JPH3, RGS3, CDH6, ANO1, GNA13, SLC39A12, PTN, IPO8, CORO1A, SLC38A11, ACE, EPAS1, CCL26, SLC30A4, MAPK8IP2, KCNE4, OPHN1, FGFBP1, RAB3IP, RYR1, MYF6, PPM1N, TFAP2B, CASQ1, BMP7, NLRP3, MT3, GATA3, ACTN2, PDLIM5, RASA3, AKR1C3, ABHD5

Column: srep19429-s4.xls-tchol-go-Unnamed_108
Caption: Supplementary dataset 3
Genes (78): GIT1, STK4, CA2, LTF, PINK1, MAP6, DNAJC5, PRKAR2A, TRPA1, RAPGEF6, SLC18A3, SEMA4D, P2RX4, CALCA, PCDH17, BIN1, ATF1, GNAI1, SCAMP5, KCNK2, CDK1, PALS1, KCND2, CLDN17, SLC39A14, FABP2, CRIPT, LIMK1, PRKAR1B, SNX15, JMY, GSK3B, IQGAP3, TBC1D3C, UMOD, CHRNG, IL1B, VGF, RGPD8, IFNG, TNFRSF25, ATAD1, ACTC1, PLOD1, AQP1, MYO19, FZD4, TNK1, DRD2, SCN1B, HDC, TAS2R16, BNIP3, BMP1, DPYSL3, PSEN1, TSC1, SLC39A12, FKBP1B, SOD1, HEXB, APLP2, RANBP10, CACNG8, BSND, HSPA1A, IMPG2, IRGM, FDPS, AKAP1, DNM2, SIX1, TMEM38B, ASIC5, PKD2, NKX2-5, CTSZ, KCNQ2

Column: srep19429-s4.xls-tchol-go-Unnamed_109
Caption: Supplementary dataset 3
Genes (76): MYLK2, MSTN, SNAP25, GGTLC1, ANXA2, PPFIA3, SIK1, KCNC4, CEP120, DMD, SLC39A14, TACSTD2, HCN1, SLC44A2, SIPA1, SLC18A3, RAPGEF1, PCTP, SMPD3, VPS13A, CACYBP, KCNK16, NOTCH1, GLRB, CACNG1, SRF, MAP1B, ACTR3, THBS1, IL23R, HDLBP, ZCCHC2, NAALAD2, DMBT1, SIPA1L1, VPS4A, SPOCK2, SORT1, CHRM3, GCG, AVPR1B, CLIC5, NAB2, BCAN, ULK1, GABRR1, PLD2, TLN1, WNT5A, CAMK1, CCL21, TSC1, MYD88, KCNK4, EMILIN2, CST3, CPT1B, NF2, REN, ACVRL1, AGRN, KCNJ4, HOMER1, NOTCH3, CCL26, HTR2B, KCNJ13, BICDL2, TH, SLC8A3, PKD1, CDC42, PRPSAP1, DYNLT1, ELANE, EXOC6B

Column: srep19429-s4.xls-tchol-go-Unnamed_110
Caption: Supplementary dataset 3
Genes (76): RALGPS1, KCNV1, NUMBL, LYVE1, KCNC3, SLC8A3, SIPA1L1, CEL, SLAMF1, RASAL2, ARHGEF10L, SLC11A2, KCNK17, CDKN2D, CCL3, CHRNA6, CCKBR, PTX3, ACTR2, GABRR2, SOX8, USP46, IL10, ZFPM1, CACNA1E, CDC42EP5, JPH4, ALDH1L2, KCNA3, BICD2, CPN1, MDK, KIF23, SDC4, GSK3A, GRIN3B, GABRB2, FAT2, NDUFS1, PGLYRP1, NR2E1, SVOP, CAV1, USP6, ANXA2, NKX2-1, ROCK1, SLC16A10, CCM2, CACNG5, CASQ1, FKBP1B, COLQ, PRKCI, SIX4, SRGAP2, P2RX4, CCL26, TSSK2, GPSM2, EGR1, MICU1, WNT5A, UBA52, KDR, KCNA2, CRHBP, STARD6, CTNNB1, MTMR2, STAT1, DVL1, BAX, LIPE, WASF2, SLC26A9

Column: srep19429-s4.xls-tchol-go-Unnamed_111
Caption: Supplementary dataset 3
Genes (73): JMY, RPH3AL, MYOD1, TLR4, CALHM1, SERTAD3, SNX17, KCNJ8, PROX1, PF4, MICU1, MYO15A, SLC39A6, ADRA2A, C5, MCU, GATA3, CXCL12, COL9A1, KCNIP3, DRD2, CAMK2A, DLGAP3, INF2, TIAM2, ZFYVE9, ITGAV, GAS6, CACNG8, YME1L1, SYTL1, SLC12A1, PPP1R9B, PCOLCE, CNR1, CRYM, SNTA1, PEBP1, CPT2, BAG6, KCNJ4, KCNJ11, TRAT1, CLDN12, ATP2A1, CHRND, GRIN2C, THBS2, TBX5, SLC18A2, LRRC7, UCN, TF, KAT2A, DYNLL2, WASL, PMP22, CHRNA6, KCNA4, RIC8B, DRD3, UBA52, CLDN23, ALDH1A1, IL1B, OPA1, FGD2, CCDC80, CHRM3, GLRB, PCDHGC3, ECH1, AGXT

Column: srep19429-s4.xls-tchol-go-Unnamed_112
Caption: Supplementary dataset 3
Genes (74): ILK, RALBP1, CTNNB1, CLIC6, SLC25A2, DMP1, SNCG, DOK7, SYNGR3, JPH3, COMT, OSM, PFN1, VAV2, HAS1, HOMER3, PKN1, LAMB2, DMTN, UNC93B1, TACR1, TPM4, CAPRIN2, ADGRE1, MYOCD, RRAS2, HEXA, KCNA2, CLIC1, STMN3, P2RX6, RSPO1, HCN2, NF2, CA2, ADRA1B, PTPRC, TSC1, KIF24, RTN4R, PKN2, SCN1B, ASIC3, GH1, SLC39A6, SCN9A, CHRNA9, MMP25, TMED10, CLDN15, THBS1, ING2, SOD3, C1QTNF9, RGS2, SST, KCNJ10, VANGL2, SLC39A1, RAB5C, GOT2, PDLIM5, RRAGC, ACHE, DMGDH, MTMR6, PLA2G4F, PFDN1, GDF2, F2RL1, CAV1, CACNB1, RGS10, AGT

Column: srep19429-s4.xls-tchol-go-Unnamed_113
Caption: Supplementary dataset 3
Genes (71): ITGA5, DRD1, SLC6A1, VTN, CTSB, ACVRL1, SLC38A1, CDKN1A, PLD2, EPHA2, WNK3, CACNB3, BDKRB2, ARHGEF2, SNX18, P2RX4, PITX3, VWC2, CACNA1G, ADAM21, SULF2, CCL8, SLC8A3, HVCN1, WNT5A, APOE, GJA4, NLK, GNAO1, GPX1, TACR1, RXFP1, CD28, UCHL5, DOK1, APOC2, KIFC2, AAAS, HCN4, PLXNB1, CTLA4, CALM2, PLXNB2, STRN, KCNA5, GRK2, SLC22A7, TGFB3, DLG4, CACNB1, GOPC, NUMBL, SDC4, PSEN1, C3AR1, APOL3, SPTBN2, ACADVL, GPC1, GABRR2, KNG1, MMP9, ATP2B1, FHL3, RDH10, ADRA2A, CCL21, RNPEP, CAV1, RAPGEF3, TPCN2

Column: srep19429-s4.xls-tchol-go-Unnamed_114
Caption: Supplementary dataset 3
Genes (67): STK38, APOH, ZFYVE1, TCF21, DIXDC1, RALGDS, MYL6B, MCU, GIP, NEU3, KCNJ4, KCNH4, GNAO1, TPCN2, CHI3L1, NOTCH3, PSEN1, TRPM4, RANBP1, KCNN4, KCNG1, SGIP1, HCN3, APOE, LYN, AP2S1, SLC29A1, CCK, RAMP3, AMIGO2, LANCL1, ENG, MTMR2, PDE5A, GSK3A, PROX1, FCER2, MAP1B, TAMALIN, RIPK3, CHRND, UGT8, HOXB8, SMC3, SFRP1, FOXA1, ITGB4, CLTA, TSC1, MET, PFN2, HCN4, MT1X, SLC6A20, ANKRD1, ACTN3, KCNE3, APOM, WNT7A, PREX2, CCDC80, P2RX1, HMMR, TNNI3, VDAC3, JPH3, TRPV6

Column: srep19429-s4.xls-tchol-go-Unnamed_115
Caption: Supplementary dataset 3
Genes (71): RASA3, GNA11, CASP3, GRIA2, RHOQ, KCNC3, KCNC4, KCNA2, WNT5A, DRD3, SLC30A3, SNX19, GIGYF2, BCAN, CALR, GOPC, ARV1, GNAI1, CHRNG, CLCC1, SFTPD, ILK, STAT1, MYEF2, APOH, ANGPT2, NDUFAF4, PIN1, CDH15, PARD6A, ABHD5, TRPC1, ENDOU, CCL8, FHL2, PLG, DRD4, STK4, EPHA4, DSC2, LIF, OSBPL8, SLC19A1, KCNA7, FBP1, MTR, GTPBP10, GNAI2, ACTA1, VANGL2, INPP5D, EDN2, CLDN19, CCL7, NISCH, P2RX3, KCNJ8, VDAC2, IPO5, PINK1, RAMP3, ODAM, CCL26, DNAH1, ANKRD27, ATP23, CCNA2, TSPO, MPV17, PICK1, CLN3

Column: srep19429-s4.xls-tchol-go-Unnamed_116
Caption: Supplementary dataset 3
Genes (70): PARD6B, IL17A, HCN2, CAV1, RIN2, DRD4, SSH3, RDH10, PPFIA3, MAN2B1, SCNN1D, SRR, NPR2, TP53, ARPP21, MPO, CRLF3, SIPA1L1, APH1A, TNFAIP1, CAMK2N1, CHRNA6, CSF2RB, LIM2, CDH24, DCHS1, OSBPL7, FGF9, ACVRL1, MYL3, UTRN, CCR2, MYLK2, PNPLA2, ENPP3, NMUR2, MAP3K11, TPCN2, EDNRA, SRI, EPHB3, UNC13A, S100B, HIP1R, MTTP, CDC42EP2, LZTS1, C1QL3, GRIA2, MCHR1, ALOX12, CCL19, BAG6, KCNQ2, CDC42EP1, KIF5A, CHRND, SEC61B, TRPC1, NRDC, CACNA1H, APOC1, RCVRN, BAG4, SLC39A4, CCL21, KCNK5, TBX5, ANGPT1, RALBP1
